Paper: PMC6948287
Gene lists read by software from the paper's tables and supplementary files (Rummagene). Names were converted to human gene symbols, whatever the organism studied; row order is not kept.

Column: medscimonit-25-10114.nxml--Unnamed_0
Caption: and 183 of which downregulated. The top 20 abnormally expressed mRNAs are listed in **Table 2**  Top 20 abnormally expressed mRNAs in LOC389332 knockdown gastric cellsUpregulatedGABRG1RS1FGFBP1HNF4AGFI1BCDYL2WNT4SIGLEC8CACNA2D3DownregulatedANKRD53SFTPA2POU2AF1TEKT5C14orf119SPAG11BKIR3DL3TMEM30BTSPY10
Genes (18): POU2AF1, SPAG11B, ANKRD53, CDYL2, FGFBP1, RS1, CACNA2D3, C14orf119, SFTPA2, WNT4, TSPY10, GFI1B, GABRG1, SIGLEC8, TEKT5, HNF4A, KIR3DL3, CDC50B
